Gene lists read by software from the paper's tables and supplementary files (Rummagene). Names were converted to human gene symbols, whatever the organism studied; row order is not kept.

Genes (338): ADK, AHCY, AIMP2, ANP32A, ANP32B, AP3S1, APEX1, ARF6, ARPC1B, ASNS, ATP1B3, ATP5F1C, ATP5F1D, ATP5MC3, ATP5PB, ATP5PF, ATP5PO, BOP1, BZW1, CARS1, CBX1, CBX3, CCNA2, CCNB1, CCNH, CCT3, CCT4, CCT5, CCT6A, CCT8, CD70, CDC123, CDC16, CDC20, CDKN3, CENPF, CHAF1A, CKAP5, CKS2, CLNS1A, CLPP, COPS5, COX5A, COX7A2, COX7B, CSE1L, CTPS1, CTSC, CUL1, CYCS, DAP3, DARS1, DDX18, DDX21, DDX39A, DEK, DGUOK, DHPS, DLST, DNAJA1, DNAJC2, DNMT1, DNTTIP2, DPM1, DRAP1, DUT, EBNA1BP2, EED, EIF2S1, EIF2S2, EIF3B, EIF3F, EIF4A1, EIF4A3, EIF4G1, EIF4H, EIF5, EIF5A, ELOC, EMG1, ENO1, ERH, ERP29, ETFA, EWSR1, EXOSC10, FABP5, FADD, FAM216A, FAM3C, FARSA, FBL, FH, FOSL1, FOXM1, G3BP1, GAPDH, GCLM, GCSH, GGH, GLO1, GSPT1, GSS, GTF2A2, GTF2E2, GTF3C2, H2AX, H2AZ1, HDAC1, HDAC2, HEXB, HINT1, HMGB2, HMGN1, HMGN3, HMGN4, HNRNPA1, HNRNPA2B1, HNRNPC, HNRNPF, HNRNPM, HNRNPU, HPRT1, HSD17B10, HSP90AA1, HSPA4, HSPA5, HSPA9, HSPD1, HSPE1, HSPH1, IARS1, IDI1, IFI16, ILF2, ILF3, IMMT, IRAK1, ITPR3, KARS1, KHDRBS1, KIF2C, KPNA2, KPNB1, LDHA, LMNB2, LSM1, MAD2L1BP, MCM2, MCM3, MCM6, MCM7, MELK, MPHOSPH6, MRPL12, MRPL23, MRPL3, MRPL58, MRPS12, MTHFD1, MTHFD2, MYBL2, MYCBP, NAE1, NAP1L1, NARS1, NASP, NCBP2, NDUFA9, NDUFS1, NDUFV2, NME1, NMT1, NMU, NOLC1, NONO, NUP153, NUP205, NUP62, NUTF2, ODC1, OXA1L, P4HA1, PABPC1, PAICS, PARP1, PCCB, PCLAF, PCNA, PDHA1, PGAM1, PGD, PGK1, PHB2, PKM, PKMYT1, PLK1, PMPCA, PNN, POLD2, POLR2B, POLR2H, POLR2J, POLR2K, POPDC2, PPP1CC, PPP2R5C, PPP4C, PPP6C, PRAME, PRDX1, PRDX3, PRMT1, PRPS1, PSMA1, PSMA2, PSMA3, PSMA5, PSMA6, PSMB1, PSMB2, PSMB3, PSMB4, PSMB7, PSMC2, PSMC3, PSMC6, PSMD1, PSMD14, PWP1, PYCR1, R3HDM1, RABGGTB, RAD21, RAD23A, RAD9A, RAE1, RALY, RANBP1, RARS1, RBBP7, RCC1, RCN2, RFC4, RPA1, RPL14, RPL19, RPL27, RPL31, RPL35, RPL36AL, RPL4, RPN2, RPP30, RPS10, RPS2, RPS21, RPS5, RRM1, RRS1, RSU1, SDHB, SEC13, SEC61B, SEM1, SET, SF3A3, SHMT2, SLBP, SLC1A5, SLC20A1, SLC25A5, SLC35B1, SLC7A5, SMC1A, SNAPC1, SNRPA, SNRPA1, SNRPC, SNRPD2, SNRPD3, SNRPF, SNRPG, SNW1, SRP19, SRP72, SRP9, SRPK1, SRSF3, SSB, SSBP1, SSRP1, SUMO1, SUMO2, TAF12, TAF9, TCP1, TFAM, TFDP1, TFRC, THOP1, TIAL1, TIMM17A, TK1, TKT, TOP1, TOP2A, TRA2B, TRAP1, TRIP13, TSFM, TSN, TUBB, TUBG1, TXN, TXNRD1, TYMS, U2AF1, UBAP2L, UBE2D2, UBE2D3, UBE2I, UBE2L3, UBE2N, UBE2S, UCHL3, UNG, UQCRC2, UQCRH, VAMP7, VBP1, VDAC1, VDAC2, XPO1, YBX1, YWHAB, YWHAZ, ZNHIT3
Column: gb-2005-6-8-r65-S1.xls-Suppl_Table_1A_Up-regulated-Unnamed_1
Caption: additional data are available with the online version of this paper. Additional data file **1**  Additional Data File 1Corresponding gene names, probe identifiers, SAM d scores and fold change values are given. The order of the genes in this table is identical to Figure 4  Click here for file

Genes (144): ABLIM1, ACTA2, ADD1, ADD3, AFAP1, AFF1, ALDH2, ALDH6A1, AMT, APPBP2, ARF3, ARHGAP1, ATF6B, ATP6AP1, ATP6V0A1, ATP6V0C, ATXN1, BCAM, BGN, BRD3, C1R, C1S, CCND2, CCNI, CCSER2, CD34, CD81, CHN2, CIRBP, COL16A1, CTDSP2, CTSD, CX3CL1, DAPK1, DCAF8, DDR2, DGCR2, DLX4, DMD, DPP6, DPYSL2, ELF2, ENPP2, EPHB4, EPHX2, FAAH, FGFR2, FTO, FUCA1, FYN, GALT, GDI1, GLUL, GNA11, GOLGB1, GRB10, GSN, GSTM4, GTF3C1, GUCY1A1, HBB, HELZ, HES1, HLA-E, HLF, HSPG2, IFITM1, IFITM2, IGFBP4, IGFBP5, IL1R1, INSR, IRF9, ITPK1, ITPR1, ITSN1, JUNB, JUND, KDM5D, KLF6, KLF9, LMNA, LUM, MAOB, MAPRE2, MARCHF6, MGLL, MGP, MGST2, MPP2, MYH9, N4BP2L2, NBL1, NCOA1, NDRG1, NFIB, NFKBIA, OS9, PAK1, PBX1, PBXIP1, PCDHGC3, PDGFRB, PIK3R3, PIP4K2B, PNRC1, PTGDS, PTPRK, RABGGTA, RBPMS, RCAN2, RGL2, SCN1B, SELENOP, SGSH, SMARCA2, SNRK, SNRPN, SOD3, SORL1, SPARCL1, SPTBN1, STX5, TCEAL1, TEK, THRA, TIMP3, TMED10, TNFSF10, TNK2, TRIB1, TRO, TSC22D1, TSC22D3, TXNIP, UBA7, VAV2, VEZF1, ZFP36, ZFP36L1, ZFP36L2, ZNF133, ZNF148, ZNF91
Column: gb-2005-6-8-r65-S1.xls-Suppl_Table_1B_Down-regulated-Unnamed_1

Paper: PMC1273632
